Gene lists read by software from the paper's tables and supplementary files (Rummagene). Names were converted to human gene symbols, whatever the organism studied; row order is not kept.

Genes (387): OR10A2 OR10A3 OR10A4 OR10A5 OR10A6 OR10A7 OR10AC1 OR10AD1 OR10AG1 OR10C1 OR10D3 OR10G2 OR10G3 OR10G4 OR10G6 OR10G7 OR10G8 OR10G9 OR10H1 OR10H2 OR10H3 OR10H4 OR10H5 OR10J1 OR10J4 OR10J5 OR10K1 OR10K2 OR10P1 OR10Q1 OR10R2 OR10S1 OR10T2 OR10V1 OR10W1 OR10X1 OR10Z1 OR11A1 OR11G2 OR11H1 OR11H4 OR11H6 OR11H7 OR11L1 OR12D1 OR12D2 OR12D3 OR13A1 OR13C2 OR13C3 OR13C4 OR13C5 OR13C8 OR13C9 OR13D1 OR13F1 OR13H1 OR13J1 OR14A16 OR14A2 OR14C36 OR14I1 OR14J1 OR14K1 OR14L1 OR1A1 OR1A2 OR1B1 OR1C1 OR1D2 OR1D5 OR1E1 OR1E2 OR1F1 OR1G1 OR1I1 OR1J1 OR1J2 OR1J4 OR1K1 OR1L1 OR1L3 OR1L4 OR1L6 OR1L8 OR1M1 OR1N1 OR1N2 OR1Q1 OR1S1 OR1S2 OR2A1 OR2A12 OR2A14 OR2A2 OR2A25 OR2A4 OR2A42 OR2A5 OR2AE1 OR2AG1 OR2AG2 OR2AJ1 OR2AK2 OR2AP1 OR2AT4 OR2B11 OR2B2 OR2B3 OR2B6 OR2B8 OR2C1 OR2C3 OR2D2 OR2D3 OR2F1 OR2F2 OR2G2 OR2G3 OR2H1 OR2H2 OR2I1 OR2J1 OR2J2 OR2J3 OR2K2 OR2L13 OR2L2 OR2L3 OR2L5 OR2L8 OR2M2 OR2M3 OR2M4 OR2M5 OR2M7 OR2S2 OR2T1 OR2T10 OR2T11 OR2T12 OR2T2 OR2T27 OR2T29 OR2T33 OR2T34 OR2T4 OR2T6 OR2T7 OR2T8 OR2V1 OR2V2 OR2W1 OR2W3 OR2Y1 OR2Z1 OR3A1 OR3A2 OR3A3 OR4A15 OR4A16 OR4A47 OR4A5 OR4B1 OR4C11 OR4C12 OR4C13 OR4C15 OR4C16 OR4C3 OR4C46 OR4C5 OR4C6 OR4D1 OR4D10 OR4D11 OR4D2 OR4D5 OR4D6 OR4D9 OR4E1 OR4E2 OR4F15 OR4F16 OR4F17 OR4F21 OR4F29 OR4F3 OR4F6 OR4K1 OR4K13 OR4K14 OR4K15 OR4K17 OR4K2 OR4K3 OR4K5 OR4L1 OR4M1 OR4N2 OR4N4 OR4N5 OR4P4 OR4Q2 OR4Q3 OR4S1 OR4S2 OR4X1 OR4X2 OR51A2 OR51A4 OR51A7 OR51B2 OR51B4 OR51B5 OR51B6 OR51C1 OR51D1 OR51E1 OR51E2 OR51F1 OR51F2 OR51G1 OR51G2 OR51I1 OR51I2 OR51L1 OR51M1 OR51Q1 OR51S1 OR51T1 OR51V1 OR52A1 OR52A5 OR52B2 OR52B4 OR52B6 OR52D1 OR52E1 OR52E2 OR52E4 OR52E5 OR52E6 OR52E8 OR52H1 OR52I1 OR52I2 OR52J3 OR52K1 OR52K2 OR52L1 OR52M1 OR52N1 OR52N2 OR52N4 OR52N5 OR52P1 OR52R1 OR52W1 OR56A1 OR56A3 OR56A4 OR56A5 OR56B1 OR56B2 OR56B4 OR5A1 OR5A2 OR5AC2 OR5AK2 OR5AL1 OR5AN1 OR5AP2 OR5AR1 OR5AS1 OR5AU1 OR5B12 OR5B17 OR5B2 OR5B21 OR5B3 OR5C1 OR5D13 OR5D14 OR5D16 OR5D18 OR5D3 OR5F1 OR5H1 OR5H14 OR5H15 OR5H2 OR5H6 OR5I1 OR5J2 OR5K1 OR5K2 OR5K3 OR5K4 OR5L1 OR5L2 OR5M1 OR5M10 OR5M11 OR5M3 OR5M8 OR5M9 OR5P2 OR5P3 OR5T1 OR5T2 OR5T3 OR5V1 OR5W2 OR6A2 OR6B1 OR6B2 OR6B3 OR6C1 OR6C2 OR6C3 OR6C4 OR6C6 OR6C65 OR6C68 OR6C70 OR6C74 OR6C75 OR6C76 OR6F1 OR6J1 OR6K2 OR6K3 OR6K6 OR6M1 OR6N1 OR6N2 OR6P1 OR6Q1 OR6S1 OR6T1 OR6V1 OR6X1 OR6Y1 OR7A10 OR7A17 OR7A5 OR7C1 OR7C2 OR7D2 OR7D4 OR7E24 OR7G1 OR7G2 OR7G3 OR8A1 OR8B12 OR8B3 OR8B4 OR8B8 OR8D1 OR8D2 OR8D4 OR8G3 OR8G5 OR8H1 OR8H2 OR8H3 OR8I2 OR8J1 OR8J2 OR8J3 OR8K1 OR8K3 OR8K5 OR8S1 OR8U1 OR8U3 OR9A2 OR9A4 OR9G1 OR9G4 OR9H1 OR9I1 OR9K2 OR9Q1 OR9Q2
Column: gb-2007-8-5-r86-S1.xls-small_table_nbg_1ofs_comb-Gene
Caption: additional data are available with the online version of this paper. Additional data file **1**  Additional data file 1P values for all OR genes in all tissues  Click here for file

Paper: PMC1929152
